Paper: PMC5872397 (part 5 of 7)
Source: Rummagene, which extracts columns of genes from supplementary tables. Genes are given as human symbols even where the study used another organism, and not in the table's order.

Column: 13059_2018_1420_MOESM1_ESM.xlsx-Table_S12-Unnamed_1
Caption: tissue was transplanted into mice as described previously to create patient derived xenografts (PDX) [**1**]  Tables S1-S21. (XLSX 1010 kb)
Genes (525): ABCC5, ABHD3, ACP5, ACVRL1, ADAMTS1, ADCY5, ADRA2B, AEBP1, AFAP1L2, AGTPBP1, AHNAK2, AJM1, AKAP9, ALDH1A3, ALDH1B1, ALKBH1, AMZ2, ANKRD11, ANKRD13B, ARFGAP3, ARHGAP27, ARHGAP33, ARID1B, ARRDC1, ASPHD1, ATL2, ATOSA, ATP10A, ATP6V1C2, ATXN2L, AXIN1, BARX1, BCL3, BCL6B, BMP2K, BMPER, BRMS1L, BRPF3, C12orf56, C1QL4, C1QTNF4, C5orf47, CACNA1H, CACNA2D3, CACUL1, CALU, CAMK2N1, CAMKK1, CAPN15, CAPRIN2, CARHSP1, CASKIN1, CAV1, CAV2, CBFA2T2, CBX4, CCDC136, CCDC42, CCDC61, CCDC83, CCDC85C, CCL25, CCNA1, CD2AP, CDH3, CDKN1C, CDKN2AIP, CEMIP, CEP131, CEP43, CGNL1, CHD8, CHIC2, CHSY1, CHTF18, CIPC, CLDN11, CLEC16A, CLN6, CLSTN2, CMIP, CMYA5, CNNM3, COL14A1, COL27A1, COLGALT1, CORO1A, CPEB2, CPNE5, CPNE7, CREBBP, CRYBA2, CTCF, CTH, CTTNBP2, CUL9, CXXC5, CYP1B1, CYP46A1, CYREN, DAP, DDO, DDX17, DEGS1, DGAT1, DGCR6L, DGKI, DHCR7, DIMT1, DIP2A, DIS3L2, DLGAP4, DLX1, DNAAF3, DNAJB11, DNAJB14, DNAJB6, DNALI1, DPM2, DPPA5, DVL1, DYNC1H1, DYRK1A, DYRK3, EBF3, EEF2K, EEF2KMT, EEIG2, EIF2B3, ELOVL1, EML6, EN2, ENAH, ENOX1, EPB41, EPHX3, EPS8L2, ERBIN, ERC1, ESPL1, ETNK2, ETV6, ETV7, FAAP100, FAAP20, FAM110B, FAM135B, FAM20C, FBL, FBXL16, FBXO41, FCSK, FERMT2, FGF18, FIS1, FLT3, FMNL1, FNBP1L, FNIP2, FOXG1, FSCN1, FST, G6PC3, GAB1, GABRG3, GALNT10, GALNT12, GALP, GAREM1, GAS6, GCC2, GCGR, GDF7, GDPD5, GET1, GFER, GLI3, GMEB1, GNB1L, GNB2, GOLGA8B, GOLT1A, GPC1, GPR137B, GPR139, GPR176, GRAMD1C, GRIFIN, GRM8, GSC, GTF3C5, HAND1, HDAC10, HECTD1, HES7, HIPK2, HOXD12, HS3ST6, HS6ST3, IFT25, IKBKB, IKZF2, IL17C, IL17RA, ING4, INIP, INKA1, IQSEC3, IQUB, IRF2BPL, IRX1, ITGA9, KANK2, KCNH1, KCNH3, KCNH5, KCNJ4, KCNK13, KCNK9, KCNMA1, KCNQ2, KCNS2, KCTD15, KIF1A, KIF2C, KISS1R, KLF10, KLHDC2, KLHL22, KLHL36, KLK7, KMT2A, KRCC1, LAMP3, LENG9, LGR5, LHFPL2, LIMS1, LIPG, LONRF1, LPAR1, LPXN, LRP12, LRRC1, LRRC20, LRRFIP2, LTK, LYSMD4, MACO1, MAFB, MAN2C1, MANF, MAPK1, MDGA2, MEGF9, METRNL, MFN2, MGAT5B, MIB1, MIB2, MIIP, MLNR, MMP23B, MPC1, MRPL39, MRTFB, MSANTD3, MSL1, MT1X, MTF1, MTFR1L, MUS81, MYH10, MYO18A, NAAA, NACC1, NALCN, NATD1, NBEAL1, NEIL1, NELFCD, NODAL, NPDC1, NPRL3, NR1H2, NSRP1, NSUN7, NT5C1A, NTN4, NUP160, ORC2, OSBPL11, OTUB2, OXA1L, OXR1, PALD1, PCBD2, PCDH1, PCDH8, PCDH9, PCGF2, PDCL, PDIA4, PGGHG, PIAS1, PIEZO1, PIEZO2, PIP4K2B, PLA2G2E, PLAAT1, PLK3, PLOD1, PNMA8A, POLD1, POPDC3, PPDPF, PPM1B, PPM1L, PRDM14, PRKAB2, PRKCD, PRKCE, PRM2, PRMT1, PROSER2, PRXL2B, PTGER2, PTMS, PTPN2, PTPN23, PTPRN2, RAB11FIP4, RAB28, RAB39A, RAB3IP, RALBP1, RAPGEF3, RBM15B, RELN, RFC2, RFX6, RING1, RMC1, RNF138, RNF20, RNH1, RPL23A, RPL28, RPP25L, RRM2, RSPO1, RSPO3, RTN1, RUFY2, RYK, SALL3, SAMD3, SAMD4A, SCARA3, SCARF2, SCLT1, SCRIB, SCUBE1, SEMA6B, SERPINI1, SF3B2, SFPQ, SFSWAP, SH3TC1, SHB, SHISA9, SIK1, SIRT1, SIX2, SKI, SKP1, SLC16A11, SLC22A31, SLC25A35, SLC2A4, SLC30A1, SLC35F2, SLC35G5, SLC38A9, SLC44A2, SLC6A15, SLC7A4, SLC9A2, SMAD2, SMAD4, SMAD6, SMURF1, SNAI1, SNAPC1, SNRPD2, SNX14, SNX33, SOD2, SORT1, SOS2, SP4, SP9, SPR, SPRED1, SPTB, SRP19, SRR, SSBP1, STEAP1B, STEAP2, STK11, STK32C, STMP1, STN1, SUCLG1, SUMO1, SUSD4, SYNJ2, SYT7, TAF3, TAL1, TASOR, TBL1XR1, TBL3, TBX3, TBX6, TDRD7, TDRKH, TENM4, TET2, TGFBRAP1, THAP12, THOC1, TIAL1, TICRR, TIMP2, TIPIN, TLK2, TM6SF2, TM9SF1, TMEFF2, TMEM150A, TMEM178B, TMEM200A, TMEM231, TMEM238, TMEM270, TMEM38A, TMEM39B, TMEM52, TMEM87B, TMEM97, TNFRSF12A, TNFRSF13B, TNK2, TONSL, TOP1MT, TOX, TPGS1, TRIO, TRIT1, TSHZ3, TSPAN17, TTYH1, TTYH2, TUBA8, TUBB4B, TUBGCP4, TUNAR, UBALD1, UBE2J2, UBE2V2, ULK3, UNCX, UQCC2, UQCC4, USE1, USH1C, USP15, USP25, USP34, USP8, VKORC1L1, VPS11, VPS18, VPS37D, VSTM1, VSTM4, WARS1, WASL, WDR18, WDR26, WDR82, WFS1, WIPF3, WNT3, WNT3A, WNT7B, WNT8A, XPO1, YES1, YPEL1, YWHAE, ZBTB18, ZBTB35, ZBTB7A, ZC3H10, ZDHHC14, ZKSCAN2, ZNF329, ZNF343, ZNF362, ZNF446, ZNF518B, ZNF521, ZNF555, ZNF558, ZNF573, ZNF584, ZNF599, ZNF746, ZNF829, ZNF875, ZNRF4, ZSCAN12

Column: 13059_2018_1420_MOESM1_ESM.xlsx-Table_S12-Unnamed_2
Caption: tissue was transplanted into mice as described previously to create patient derived xenografts (PDX) [**1**]  Tables S1-S21. (XLSX 1010 kb)
Genes (76): ACP5, ACTR8, ACVRL1, ADAM17, AOPEP, ARL6IP1, ASH2L, ATP5MC2, B3GAT2, BRSK2, CALY, CEP41, CHERP, CHMP4B, CKAP4, CLDN23, CLIC4, CLSTN3, CNKSR3, COPE, CTDSPL2, CTTNBP2, CX3CL1, DAP, DEFB124, DIP2A, DMRTA2, DNAJB6, EIF3D, FAM221B, FAM89A, FOXN4, GSTA4, HILPDA, INSL6, LRRFIP1, MAN1A2, MIIP, MPZL1, MRPS18A, MYO6, NFIC, NPTX2, NRG3, NTN3, PATL1, PCDH1, PFKP, PHF20, PTPRM, SEC13, SF3A3, SGCB, SGPP1, SH2B3, SH3TC1, SIRT1, SLC24A3, SP4, TBXA2R, TET3, TMEM186, TMEM39B, TMEM45A, TRAF3, TRAPPC8, TRIP6, TSLIG3C, UBE2E3, UBXN2B, ULBP3, USP31, VPS25, ZDHHC17, ZNF696, ZSWIM6

Column: 13059_2018_1420_MOESM1_ESM.xlsx-Table_S12-Unnamed_3
Caption: tissue was transplanted into mice as described previously to create patient derived xenografts (PDX) [**1**]  Tables S1-S21. (XLSX 1010 kb)
Genes (1419): A4GALT, AAK1, ABCA7, ABCB10, ABHD17B, ABHD5, ABL1, ABO, ABTB3, ACAA1, ACAP2, ACE, ACTR2, ACVR1, ADAM11, ADAM33, ADCY2, ADCY5, ADCY9, ADGRA2, ADGRG6, ADGRL1, ADGRV1, ADM2, ADRA2A, ADSL, AFAP1L1, AFF1, AFF4, AGBL5, AGO4, AGPAT3, AHCTF1, AHNAK, AHNAK2, AJM1, AKR1B15, ALG12, ALG6, ALKAL2, ALS2CL, ALX3, AMFR, AMPD3, ANG, ANHX, ANKH, ANKHD1, ANKLE2, ANKRD30BL, ANKRD39, ANKRD44, ANKRD63, ANO5, ANP32A, AP1B1, AP3B2, AP3M2, AP4B1, AP4E1, AP5S1, AP5Z1, APOBEC3G, APRT, AQP12A, ARCN1, ARF1, ARFGEF1, ARFGEF3, ARHGAP12, ARHGAP21, ARHGAP42, ARHGEF10L, ARHGEF37, ARID1B, ARID3A, ARK2N, ARL10, ARL8A, ARNT2, ARPC5L, ASAP1, ASCL2, ASF1B, ASIC1, ASPHD2, ASPNAT, ASS1, ASXL2, ATF4, ATL2, ATP11B, ATP1A3, ATP1B1, ATP1B3, ATP2A2, ATP5F1D, ATP6V1G1, ATXN2, ATXN7L1, AVPI1, AVPR1B, B3GALT5, B4GALNT3, B4GALNT4, B4GALT6, B4GALT7, BACH1, BACH2, BAIAP2L2, BAIAP3, BARX2, BATF3, BBIP1, BCAR3, BCL11A, BCL2, BCL3, BCL7A, BCL7B, BICD1, BICDL1, BLACAT1, BLOC1S3, BLTP3A, BMPR1A, BMPR2, BNC2, BPTF, BRAF, BRCA2, BRD1, BRD3, BRPF1, BTBD2, BTF3, BTG1, C10orf143, C14orf93, C1QTNF12, C1QTNF8, C2CD2L, C2CD4A, C9orf72, C9orf85, CA13, CA3, CABP2, CABP7, CACHD1, CACNA1D, CACNA2D3, CACUL1, CAMK4, CAMKK1, CAMSAP1, CAMTA1, CANT1, CAP1, CAPNS1, CAPZA2, CARD10, CASC3, CASTOR1, CATSPER2, CAVIN1, CBARP, CBLN1, CBX4, CBX6, CBX7, CCAR1, CCDC126, CCDC138, CCDC40, CCDC47, CCDC8, CCDC83, CCDC88C, CCDC9, CCL25, CCNE1, CCNO, CD164L2, CD2AP, CD40, CD58, CDC16, CDC20B, CDC42BPB, CDC42EP1, CDC42SE2, CDC73, CDCA4, CDH15, CDH23, CDH24, CDK11B, CDK12, CDK5R1, CDPF1, CDX2, CDYL2, CEBPD, CEMIP, CEP170B, CEP43, CEP55, CEP57, CERS2, CFAP43, CFAP77, CGN, CH25H, CHCHD1, CHCHD3, CHCT1, CHD9, CHERP, CHMP2B, CHMP6, CHRDL2, CHRNA7, CHST1, CHST12, CHST15, CHST5, CHST8, CHSY1, CIAO3, CIDEA, CISD3, CKAP2L, CKAP4, CKS2, CLCN3, CLDND2, CLIC6, CLPTM1L, CLPX, CNNM2, CNOT12, CNTLN, CNTN5, CNTNAP1, CNTNAP2, COBL, COL22A1, COL5A1, COL8A2, COL9A2, COMP, CORO1A, CORO2A, CORO2B, COX7C, CPEB4, CPLX1, CPNE5, CPNE8, CPOX, CRAMP1, CREBBP, CREM, CRIM1, CRIP1, CRISPLD2, CRY1, CRYAA, CSNK2A2, CSPP1, CSRP2, CTAGE1, CTCF, CTDP1, CTNND2, CTSB, CTSD, CTSO, CTXN1, CUEDC1, CUX1, CXCL12, CXXC1, CXXC5, CYB561, CYC1, CYFIP1, CYP46A1, CYS1, DAAM2, DCAF11, DCBLD1, DCDC2C, DCUN1D4, DDA1, DDIAS, DDX27, DDX4, DDX41, DENND2B, DENND3, DENND6A, DENND6B, DESI2, DGAT1, DGCR6L, DGKQ, DHCR24, DHRS13, DHX15, DIP2C, DIPK1C, DISP2, DLGAP3, DLGAP4, DLL4, DLX1, DMC1, DMRTA2, DNAJC13, DNAJC5, DNMT3B, DOC2B, DOCK1, DOLPP1, DOT1L, DPP8, DPYSL4, DRD1, DSG2, DSN1, DTNB, DUSP14, DUSP18, DUSP5, DUSP7, DUSP8, DYNC1LI2, DYRK1A, E2F8, EBF2, EBF3, ECHS1, EEF1AKMT2, EEIG2, EFCAB14, EFEMP2, EFNB2, EFS, EGFLAM, EGFR, EGR1, EHBP1L1, EHHADH, EIF2B2, EIF3A, EIF3D, EIF3L, EIF4A2, EIF4A3, EIF6, ELAPOR2, ELOVL3, ELOVL7, EMC4, EML5, EMX1, EN2, ENAH, ENOX1, ENTPD3, EP400, EPB41, EPB41L3, EPC2, EPHB1, EPHB2, ERBB4, ERBIN, ERC1, ERC2, ERN2, ERVMER34-1, ESYT2, ETNK2, ETV1, EXOC2, EXOSC3, EZH2, F2R, FAAP100, FAAP20, FABP5, FAF2, FAM163A, FAM171A1, FAM184B, FAM204A, FAM20C, FAM222A, FAM78A, FAM78B, FANK1, FASN, FBLN1, FBN1, FBN2, FBRSL1, FBXL20, FBXO24, FBXO32, FBXO39, FBXW7, FDXR, FECH, FEM1A, FGGY, FHIP1B, FIBCD1, FIGLA, FKBP4, FLT4, FNBP4, FNDC10, FNDC3A, FNTA, FOXC1, FOXG1, FOXH1, FOXI2, FOXK2, FOXN3, FOXN4, FOXP2, FRAT1, FRMD5, FRYL, FSCN2, FST, FSTL1, FSTL4, FXYD6, FXYD7, FZD7, FZD8, G6PC3, GAA, GALE, GALNT10, GALNT16, GALNT17, GALNT18, GALNT9, GALNTL6, GAREM1, GAS2L1, GAS6, GAS7, GATAD2B, GBX2, GCGR, GCHFR, GCLC, GCOM1, GDF7, GDI2, GGACT, GGT6, GINS4, GIT2, GLDC, GLS2, GMNC, GNAI1, GNAQ, GNB1, GNB4, GNMT, GNPDA1, GPATCH2L, GPBP1, GPC1, GPR153, GPR39, GPRC5C, GPRIN2, GRAMD1C, GRID1, GRIK2, GRK5, GRK6, GRM8, GRPEL1, GRTP1, GSK3B, GTF2E2, GXYLT1, H1-0, H2AX, H3-3A, H6PD, HAND1, HAUS6, HBM, HCN2, HDAC1, HDAC10, HDAC4, HDIP1, HEATR1, HEBP2, HELLS, HELZ, HERC1, HERC3, HERC5, HERPUD2, HES4, HES6, HHEX, HIC1, HIP1, HIRA, HIVEP1, HLA-E, HM13, HMGA1, HMX2, HMX3, HNRNPAB, HNRNPF, HNRNPR, HOMER1, HOXC4, HOXD11, HOXD4, HP1BP3, HRH3, HS3ST2, HS3ST3B1, HSPA4, HSPA8, HTR6, HTR7, HYCC1, IARS1, ICAM1, ICAM4, ICMT, IDH2, IER5L, IFFO2, IGF2BP2, IGF2BP3, IGFBP2, IGFBP4, IGSF3, IKBKE, IKZF2, IL17D, IL17RB, IL3, IL4R, IMPA2, INA, INAFM1, INCA1, INHBB, INO80, INPP5A, INPP5F, INPPL1, INSIG1, INSR, INTS14, IPMK, IRAK4, IRGM, ISM1, ITGA9, ITGB1, ITGB4, ITIH5, JAG2, JAK3, JARID2, JUNB, JUP, KANK2, KANK4, KAT5, KCNC1, KCND3, KCNH1, KCNH8, KCNIP1, KCNJ3, KCNJ4, KCNJ6, KCNK13, KCNK9, KCNMA1, KCNMB4, KCNN1, KCNN3, KCNQ4, KCTD15, KCTD17, KDM3B, KHDRBS3, KHSRP, KIAA0232, KIAA1143, KIAA1614, KIAA1958, KIAA2012, KIF13A, KIF19, KIF1A, KIF1B, KIF26A, KIF2A, KISS1R, KL, KLC1, KLF11, KLF12, KLF13, KLHDC7B, KLHL21, KLHL26, KLK6, KMT5B, KREMEN2, KSR2, LAD1, LARS2, LATS2, LBH, LDB1, LDLRAP1, LEMD2, LEP, LGR6, LHX1, LIMD1, LINGO2, LIPT1, LMBR1, LMO1, LMX1A, LMX1B, LONRF1, LPAR1, LPAR3, LPCAT1, LPCAT4, LPIN2, LRATD1, LRMDA, LRP5, LRR1, LRRC1, LRRC20, LRRC4B, LRRC8D, LRRFIP1, LRRN2, LSM11, LTBP1, LYN, LZTR1, M6PR, MACO1, MACROD1, MADCAM1, MAEL, MAFB, MAGI1, MAGI3, MAJIN, MAN1A2, MAN1C1, MANF, MAP2K3, MAP3K11, MAP3K3, MAP3K4, MAP3K9, MAPK12, MAPK15, MAPK6, MAPK8IP2, MATN2, MAU2, MCAM, MCIDAS, MCOLN2, MCOLN3, MDGA1, MDGA2, MED26, MEF2A, MEF2D, MEGF10, MEGF9, MEIS3, METRNL, METTL21A, MEX3B, MEX3C, MEX3D, MFAP1, MGAT3, MGLL, MIB1, MICALL2, MIOS, MKI67, MKKS, MKRN2, MLLT6, MMD, MMP17, MMP24, MOGAT3, MPND, MPP3, MPPED1, MRFAP1, MRFAP1L1, MRGPRE, MRPL17, MRPL23, MRPL37, MRPS31, MSANTD3, MSL1, MSL2, MSTO1, MT1F, MT1G, MT1X, MTCL2, MUC1, MUC6, MX1, MXD1, MXD4, MXI1, MXRA8, MYEF2, MYH7B, MYH9, MYO10, MYO15B, MYO5C, MYOM3, MYRF, NAA35, NADSYN1, NAGK, NARF, NATD1, NCAM2, NCAPD2, NCAPG2, NCBP3, NCK2, NCOR1, NECAB2, NECTIN1, NEDD1, NEDD4L, NEFH, NEK2, NEK4, NELFCD, NEO1, NEURL4, NEUROD1, NEUROG2, NFATC1, NFIC, NFIX, NFKB1, NGDN, NICOL1, NID1, NIPA2, NISCH, NKD2, NKPD1, NKX1-1, NKX1-2, NKX2-5, NKX2-6, NKX2-8, NME3, NODAL, NOL11, NOL4, NOP2, NOS3, NOVA1, NPAS3, NPAS4, NPB, NPC1, NPPB, NR2F6, NRARP, NRG3, NRIP1, NRIP3, NRP1, NSD2, NSRP1, NT5C3B, NTSR1, NUBP2, NUCLEOLIN, NUDT18, NUDT8, NUFIP1, NXF1, NXN, NXPH2, NXPH4, OASL, OAZ1, OAZ2, ODAD2, OLIG3, ORC2, OTUD1, OTUD4, P4HA2, P4HTM, PACS1, PACSIN2, PALD1, PAPOLG, PAQR4, PARD6B, PARD6G, PARK7, PARP6, PATJ, PBX3, PCDH1, PCDH8, PCGF3, PCNP, PCSK5, PCYOX1, PCYT1A, PDCD2, PDE7A, PDE9A, PDGFB, PDGFC, PDLIM1, PDLIM4, PDPK1, PDSS1, PDSS2, PER2, PER3, PFKL, PFKP, PFN1, PFN2, PGAM1, PGAM5, PGBD5, PGLYRP2, PHAF1, PHETA2, PHF10, PHF13, PHF14, PHF21B, PHLPP1, PIGQ, PIK3AP1, PIK3CA, PIK3R1, PIP4K2A, PIP5K1A, PIP5K1B, PIP5KL1, PITPNA, PITPNM3, PITX3, PKHD1L1, PKP3, PLAGL1, PLBD2, PLCB3, PLEKHA7, PLEKHG3, PLEKHH2, PLEKHH3, PLEKHM2, PLIN5, PLPP5, PLSCR4, PLVAP, PNPLA5, POLE2, POLR1B, POLR1E, POP7, POU4F3, PPARA, PPIB, PPM1D, PPM1L, PPP1CB, PPP1R12C, PPP1R14B, PPP1R14C, PPP1R15A, PPP1R2, PPP2R5C, PPP2R5D, PPP6R1, PPP6R2, PPT1, PRDX2, PRICKLE1, PRICKLE4, PRKACA, PRKCD, PRKCI, PRMT2IP, PRMT3, PROK2, PROX1, PRPF18, PRR23E, PRR36, PRSS27, PRSS41, PSD2, PSEN2, PSMB11, PSTPIP2, PTAR1, PTCH1, PTF1A, PTMA, PTP4A3, PTPN12, PTPN14, PTPN18, PTPRE, PTPRG, PTTG1IP, PURA, PWP2, PYCR1, PYGO2, QPCTL, QRICH2, QSER1, QSOX1, QTGAL, QTMAN, R3HDM4, RAB11A, RAB11FIP5, RAB33B, RAB35, RAB39A, RAB40B, RAB40C, RAB4A, RAB6B, RAB8B, RAC1, RAF1, RAI1, RALB, RALGAPB, RAN, RAP1GAP, RASD1, RBM12B, RBM20, RBM26, RBM27, RBM38, RBM6, RBX1, RCAN1, RCBTB1, RCOR1, RCOR2, RDH10, REEP4, RFPL2, RFTN1, RGMA, RGPD4, RGS10, RGS2, RHBDL3, RHOG, RHOV, RIC1, RIMOC1, RIOX2, RMND5B, RNASET2, RNF125, RNF152, RNF157, RNF2, RNF208, RNF212, RNF41, RNFT1, RNPEPL1, ROCK2, RPH3A, RPL13A, RPL18A, RPL24, RPL35, RPP25L, RPS25, RPS27, RRAD, RRP1, RRP7A, RSPH3, RTBDN, RTN1, RTP4, RUFY3, RUMY2, RUMY3, RXRA, RYR2, S100A10, S100A2, S1PR3, SACK1F, SACK1H, SALL3, SAMD14, SAR1A, SAR1B, SASH1, SBSPON, SCAF8, SCAMP5, SCAND1, SCARF2, SCD, SCMH1, SCN1B, SCN5A, SCPEP1, SCRIB, SCRT1, SCRT2, SCUBE1, SDC1, SDF2L1, SDHAF1, SDHC, SEC13, SEC23B, SEH1L, SEMA4A, SEMA4B, SEMA4C, SENP7, SERBP1, SERTAD2, SETBP1, SETD5, SEZ6L, SF3B6, SFMBT1, SFMBT2, SFRP4, SFSWAP, SFT2D2, SFXN4, SGSM2, SH3GLB1, SH3PXD2A, SH3RF1, SHISA8, SIK1, SIK2, SINHCAF, SIRT1, SIRT3, SIRT6, SKI, SLBP, SLC12A2, SLC13A5, SLC15A4, SLC16A10, SLC16A12, SLC19A1, SLC22A31, SLC25A12, SLC25A28, SLC25A29, SLC25A39, SLC27A4, SLC30A1, SLC31A2, SLC35E1, SLC35F3, SLC35G3, SLC35H1, SLC38A1, SLC38A12, SLC43A2, SLC46A3, SLC47A1, SLC4A11, SLC4A7, SLC60A1, SLC6A19, SLC6A3, SLC6A6, SLC71A1, SLC71A2, SLC7A4, SLC8B1, SLC9A2, SLC9A3, SLCO2A1, SLCO3A1, SLCO4A1, SLFN11, SLFN12L, SLITRK3, SLITRK5, SLMAP, SLU7, SMAD3, SMAD7, SMCR8, SMG1, SMG9, SMIM20, SMIM45, SMO, SMYD3, SNAP29, SNED1, SNPH, SNU13, SNX33, SNX6, SOHLH1, SOX14, SOX18, SPACA9, SPAG9, SPATA22, SPATA31C2, SPG7, SPIB, SPIDR, SPSB3, SPSB4, SPTSSB, SRF, SRRM1, SSBP4, SSTR4, ST6GAL1, ST8SIA1, STAU1, STIL, STIM1, STK24, STK32A, STK32B, STX1B, SUCLG1, SUDS3, SULT4A1, SUV39H2, SVIL, SYDE2, SYN3, SYNE2, SYNGR3, SYNJ2, SYNPO, SYT15, SYT5, SYT8, TACR1, TAF4, TAF4B, TAFA5, TALDO1, TAMALIN, TANC1, TAOK3, TARDBP, TBC1D13, TBC1D9, TBCD, TBL1XR1, TBL3, TBPL1, TBX3, TCF15, TCF24, TCF3, TCTN3, TDRKH, TEAD1, TET1, TET2, TET3, TGFA, TGFB3, TGFBR3L, TGFBRAP1, THBD, THBS1, THOC1, TIGD3, TIMM13, TLE6, TLX3, TM9SF3, TMED8, TMEM121, TMEM128, TMEM131, TMEM132C, TMEM132D, TMEM132E, TMEM145, TMEM14A, TMEM150A, TMEM150C, TMEM171, TMEM178B, TMEM181, TMEM238, TMEM267, TMEM41B, TMEM59L, TMEM62, TMEM64, TMTC2, TNFRSF12A, TNNI2, TNNT3, TNS3, TOB2, TOM1L1, TOP1, TOX2, TP53INP1, TP53INP2, TPD52L2, TPM2, TPM4, TPP2, TPRG1L, TPTE2, TRAF2, TRERF1, TRIB1, TRIM14, TRIM59, TRIM6, TRIM60, TRIM62, TRIM67, TRMT10B, TRRAP, TSG101, TSHZ3, TSLIG3C, TSPAN14, TSPAN17, TSPAN2, TSPAN9, TSPO, TTC34, TTC39A, TTC9C, TTLL10, TTLL6, TTYH3, TUBB2A, TUBB4A, TUBB6, TUT7, TWIST2, TWSG1, TYRO3, U2AF1, UBA52, UBE2J2, UBE2O, UBE2Q2, UBE2U, UBE3C, UBE4B, UBOX5, UBTD2, UBXN2A, UGGT1, ULK1, ULK2, UNC13A, UNC5B, UNCX, UNKL, USF2, USH1G, USP13, USP15, USP22, USP28, USP32, USP38, UTP18, UVSSA, VAV2, VDAC2, VDAC3, VENTX, VGF, VGLL2, VPS13B, VPS18, VPS36, VPS53, VSTM2A, VTI1B, WBP2, WBP4, WDR18, WDR37, WDR89, WEE1, WHRN, WIF1, WNT10B, WNT7B, WRAP73, XKR4, XYLT2, YAE1, YBX3, YES1, YPEL1, YTHDF1, YWHAG, ZBED4, ZBTB20, ZBTB42, ZBTB44, ZBTB7A, ZC3H11A, ZC3H12A, ZC3H3, ZCCHC14, ZDHHC5, ZDHHC7, ZFAT, ZFP36L2, ZFPL1, ZFPM1, ZFPM2, ZMIZ1, ZMYM2, ZMYND19, ZMYND8, ZNF141, ZNF250, ZNF256, ZNF318, ZNF319, ZNF34, ZNF343, ZNF433, ZNF521, ZNF555, ZNF57, ZNF573, ZNF585A, ZNF592, ZNF611, ZNF696, ZNF70, ZNF706, ZNF724, ZNF74, ZNF766, ZNF775, ZNF837, ZNRF1, ZNRF3, ZSCAN12, ZSWIM6, ZXDC

Column: 13059_2018_1420_MOESM1_ESM.xlsx-Table_S12-Unnamed_4
Caption: tissue was transplanted into mice as described previously to create patient derived xenografts (PDX) [**1**]  Tables S1-S21. (XLSX 1010 kb)
Genes (466): ABCA3, ABHD15, ABL1, ACHE, ACP7, ADAM11, ADAM17, ADAM33, ADAMTSL3, ADARB1, ADCYAP1R1, ADGRA2, AGAP1, AGBL4, AGO4, AGPAT2, AHNAK, AKTIP, ANAPC1, ANKRD39, ARC, ARHGEF10L, ARID2, ARK2C, ARMC8, ATAD3A, ATF2, ATF7IP2, ATOSB, ATP1B1, ATXN7L1, AVPI1, AVPR1B, B3GALT5, B4GALT6, BBS10, BCL2, BCL7A, BICDL1, BLTP3A, BMP8B, BOP1, BRAF, BSG, BUD31, C19orf67, CACHD1, CACNA1D, CALR, CAMK1D, CARMIL3, CBR4, CBX2, CBX8, CCDC178, CCDC57, CCNE1, CCNH, CCNO, CCP110, CD58, CDAN1, CDC25A, CDC34, CDC37, CDC42, CDCA4, CDH11, CEBPD, CEP57L1, CFAP43, CGB7, CGB8, CHMP2B, CLDN3, CLPTM1L, CNDP2, CNNM2, COCH, COG7, COL18A1, COL6A2, COQ8A, CORO2A, COXFA4L3, CPLX1, CRAMP1, CREB1, CRISPLD1, CSK, CTNNB1, CTSL, CUX1, CYB5A, CYFIP1, CYP26B1, CYS1, DBX2, DENND6B, DGKA, DLST, DNAJC13, DNAJC22, DOCK10, DPEP3, DPP6, DPYSL4, DPYSL5, DRD2, DUSP10, DYNC2I1, EFEMP2, ELANE, EML1, ENDOG, ERBB4, ERVMER34-1, FAM110C, FAM120B, FAM20A, FASN, FBN2, FBRSL1, FBXO36, FGF6, FHIP2A, FHL3, FNDC10, FOS, FOXA2, FOXB2, FOXE1, FOXN2, FOXO1, FRMD3, FSD1L, FZD3, FZD7, FZD8, GABBR2, GAD1, GADD45B, GALNT18, GATD3, GBX1, GDI2, GDNF, GFRA2, GHRH, GIGYF1, GINM1, GIPC1, GLRX3, GM2A, GNAI1, GNB4, GNG7, GOLGA1, GOLGA7, GPRC5C, GRAMD2A, GRHL1, GRIN2C, GRIN3A, GRK2, GSG1L, GTF2I, GUSB, GYPC, HAPSTR1, HDAC1, HDAC5, HERC3, HIVEP1, HIVEP3, HMG20B, HMX1, HOXD11, HPCAL1, HR, HRAS, HS3ST2, HSPG2, IFITM2, IFT172, IGSF9B, IL27, INPP5F, INSIG1, INSIG2, INSM1, IRF8, IRX5, ISM1, ISM2, IST1, IZUMO1, JARID2, KANSL2, KAT6A, KCNG3, KCNN2, KCNQ1, KCNQ4, KHDRBS3, KIF17, KIF1C, KIF26A, KIF27, KLC1, KLF13, KLF16, KLHL11, KREMEN2, L1TD1, LAMA2, LAMB1, LHX9, LMNB2, LMX1B, LPAR2, LRBA, LRRC15, LUC7L2, LUC7L3, LY6D, LZTR1, MACROD1, MAFA, MAFK, MAGI3, MAN1C1, MAP3K4, MAP4K4, MBOAT1, MCM10, MCOLN3, MCUB, MEF2D, MEX3B, MIER2, MIER3, MINAR1, MLLT10, MMP24, MNT, MOAP1, MPPED1, MS4A3, MTOR, MTRES1, MUC6, MVB12B, MXRA8, MYB, MYOD1, NAB2, NDST3, NDUFS8, NELFB, NETO1, NEURL1B, NFIX, NFKBIA, NIFK, NIPA2, NOL4, NPB, NPTX1, NPTX2, NPY2R, NQO2, NSD3, NXPH3, ONECUT2, OST4, OTUD1, OTX2, P2RY1, P4HA2, P4HB, P4HTM, PANX2, PARD3B, PCGF1, PCNA, PCSK5, PDE10A, PDE7A, PDGFC, PDPK1, PEX14, PEX5L, PFKFB4, PGS1, PHLDA1, PIGZ, PIP5K1B, PKP3, PLCL2, PLEKHA5, PLPPR3, PLTP, PLXNC1, POC1A, PODXL, POLI, POMP, POPDC1, PPM1E, PPP1R14B, PPP4C, PRCC, PRKAR2B, PSD3, PSIP1, PSMC3, PSTPIP2, PTF1A, PTGDS, PTK6, PTK7, PTPRF, PWWP2B, RAB25, RAD21L1, RALGDS, RAPH1, RASGRP4, RBM38, REPIN1, RGPD8, RNASEH2A, RNF152, RNF187, RNF34, RNPEP, ROCK2, RPRM, RREB1, RSPO2, RTRAF, RUFY3, RUMY2, SACK1B, SCN1B, SDC1, SDK1, SETDB1, SFRP2, SHISA3, SLBP, SLC12A2, SLC25A48, SLC29A3, SLC30A7, SLC30A9, SLC38A3, SLC44A1, SLC48A1, SLC66A3, SLC6A17, SLC71A1, SLC71A2, SLCO3A1, SMAD3, SMAD7, SMARCE1, SOS1, SP3, SPHK1, SPSB1, SPTLC2, SRPK2, SSBP3, ST3GAL5, STK4, STX11, SUDS3, SUGT1, TASOR2, TBC1D24, TBC1D4, TCF15, TCF3, TCP11, TCTN1, TDRP, TEKT1, TET2, TFAP4, THADA, THEM6, TICAM1, TIGAR, TLE6, TMEM130, TMEM177, TMEM185B, TMEM201, TMEM215, TMEM216, TMPRSS2, TMTC3, TMTC4, TNNI3, TOM1L1, TP53INP2, TP73, TPI1, TPTE, TRAPPC10, TRMT1, TRMT13, TRMU, TRPC3, TSPAN9, TSSC4, TTC23L, TTC5, TUBB2B, UACA, UBE2J1, UBE2O, UBE3C, UHRF2, UNC5A, USF2, USP3, USP42, UST, UTF1, VAV2, VEGFB, VPS35, VSTM2L, VTI1B, WBP2, WIZ, WNT7A, WSB1, WSCD2, XKR4, XXYLT1, XYLT2, YPEL2, YWHAQ, ZC3H12C, ZDHHC20, ZFHX3, ZFPM1, ZG16B, ZMYM4, ZNF273, ZNF302, ZNF354C, ZNF440, ZNF461, ZNF57, ZNF667, ZNF692, ZNF71, ZNF771, ZNF787, ZNF853, ZNF880
